Paper: PMC8327780 (part 2 of 3)
Gene lists read by software from the paper's tables and supplementary files (Rummagene). Names were converted to human gene symbols, whatever the organism studied; row order is not kept.

Column: Table_6.xlsx-Sheet1-Unnamed_3
Caption: hsa-miR-224-5p, hsa-miR-550a-3p, hsa-miR-181a-3p, hsa-miR-1914-3p, hsa-miR-664a-3p and hsa-miR-3605-3p targeted 1,402 genes ( Figure 2B and **Supplementary Table 6**)  Click here for additional data file
Genes (1297): AASDHPPT ABCC1 ABCC5 ABCF2 ABLIM1 ACKR3 ACSL1 ACSL4 ACSL6 ACSS1 ACTG1 ACTR1A ADAP1 ADAP2 ADARB1 ADCYAP1R1 ADGRG3 ADIRF ADNP ADNP2 ADO AFAP1L2 AFF4 AGAP1 AGO1 AGTR1 AHNAK AIFM1 AIMP1 AIMP2 AIP AJAP1 AKIRIN1 AKR1A1 AKR1B1 AKR7A2 AKR7L AKT1 ALDH9A1 ALDOC ALS2 ANAPC5 ANK1 ANK3 ANKRD11 ANKRD36 ANKRD40 ANKS1A ANXA4 AP2A1 AP2A2 AP2B1 AP2M1 AP3M2 APAF1 APEH APEX1 API5 APLN APOL2 AR AREG ARF6 ARHGAP1 ARHGDIA ARHGDIB ARHGEF2 ARID1A ARK2C ARL4D ARL6IP6 ARPC3 ARRB2 ARSB ARSD ARSJ ASCC1 ASPH ASXL1 ATG4A ATG4B ATG4C ATG4D ATG5 ATG7 ATG9A ATM ATP6V1E1 ATP6V1F ATP6V1G1 ATXN1 ATXN1L ATXN2L ATXN7L1 AXIN2 AXL B3GALNT2 B4GALT3 B4GALT5 BAG1 BAG3 BAG6 BAK1 BARHL1 BAX BAZ2A BCL10 BCL2 BCL2A1 BCL2L1 BCL2L11 BCL2L13 BCL2L2-PABPN1 BCLAF1 BECN1 BEND4 BFAR BIK BIRC2 BIRC3 BIRC5 BIRC6 BLMH BLTP3A BLVRA BMP2K BMP3 BMP7 BNIP2 BNIP3 BRCA1 BTD BTF3L4 C18orf32 C21orf91 C22orf39 C2orf72 C3orf62 CACNA2D3 CACNB3 CACNG7 CAD CALD1 CALM1 CALM3 CALR CAMTA1 CAMTA2 CANX CAPG CAPN1 CAPRIN1 CAPZB CARF CASP1 CASP10 CASP14 CASP3 CASP6 CASP7 CASP8 CASP9 CBX3 CBX6 CCDC117 CCDC88A CCL22 CCND1 CCND3 CCNE2 CCNF CCNL1 CCT3 CD24 CD27 CD2AP CD40 CD40LG CD44 CD55 CD70 CDAN1 CDC20 CDC23 CDC25A CDC25C CDC42 CDC5L CDH1 CDK1 CDK13 CDK15 CDK17 CDK4 CDK6 CDKN1A CDKN1B CDKN2A CDKN2AIP CDKN2B CDKN2C CDON CEBPB CEP170 CEP97 CFHR3 CFL1 CFLAR CHAC1 CHD9 CHERP CIDEA CIDEB CKAP5 CLCN7 CLDN12 CLDND1 CLIC5 CLOCK CLPB CLTB CMAS CMIP CMPK1 CNIH1 CNOT4 COA8 COASY COLEC10 COPB2 COPZ1 COQ7 CORO1B COX6B1 CPEB3 CPT2 CRABP2 CRACD CRADD CREB1 CREBL2 CREBRF CRYAA CRYBG1 CRYZ CSE1L CSF1R CSTF2 CTBP1 CTC1 CTDNEP1 CTIF CTNNB1 CTTN CXCL10 CXCL9 CXCR4 CYB5B CYBB CYCS CYP51A1 CYTH1 CYTH3 D2HGDH DAPK1 DCAF17 DCAF7 DCTN5 DCTPP1 DDA1 DDAH1 DDAH2 DDX10 DDX19B DDX21 DDX24 DDX3X DDX56 DEGS1 DEPDC1B DFFA DGAT2L6 DGKZ DGUOK DHCR7 DHX38 DIABLO DIAPH2 DIO1 DLC1 DLL1 DMAC2L DMTN DNAAF3 DNAJA3 DNAJB6 DNAJC5 DNTTIP2 DOCK3 DPYSL2 DRG1 DSP DTYMK DUSP3 DUT DYNLL2 DYRK3 E2F1 E2F3 E2F5 ECD EDEM3 EDN1 EDNRA EFHB EFHD2 EFNA3 EFNB1 EHD1 EID2 EIF1 EIF2AK4 EIF4A2 EIF4G1 EIF5AL1 ELK4 EMP1 EN2 ENC1 ENTREP3 EPB41L2 EPHA2 EPHA5 EPS8L2 ERBB2 ERCC6L ERLIN1 ERLIN2 ESYT2 EVI5L EXO5 EXT2 EYA4 EZH2 F3 F8A2 F8A3 FAH FAM3C FARSB FASLG FBLIM1 FDX1 FEM1B FEN1 FGD4 FH FICD FIGN FKBP14 FKBP1B FKBP8 FLOT2 FOS FOSB FOSL1 FOXK1 FOXN3 FOXP1 FOXP4 FRMD4A FRYL FSTL4 FUS FUT8 FXR1 FZD6 FZR1 G3BP2 G6PC1 GADD45A GAGE1 GALNT1 GALNT7 GANAB GAPVD1 GAS1 GATA4 GDE1 GDF5 GDI1 GEMIN5 GFPT1 GFPT2 GFRA3 GGA2 GIGYF1 GIGYF2 GINS4 GJB7 GJD2 GMFB GMNN GNA11 GNB4 GNPDA1 GNS GOLT1B GORAB GORASP2 GPI GPN2 GPR156 GPR26 GPRC5A GRAP2 GRB2 GRINA GRM7 GRPEL2 GSK3B GTF2E1 GTF2H5 GTF3C1 GTF3C3 GXYLT1 GXYLT2 GYG1 H1-0 H1-1 H1-10 H1-2 H1-3 H1-4 H1-5 H2AC1 H2AC11 H2AC12 H2AC13 H2AC14 H2AC15 H2AC16 H2AC17 H2AC18 H2AC19 H2AC20 H2AC21 H2AC25 H2AC4 H2AC6 H2AC7 H2AC8 H2BC1 H2BC11 H2BC17 H2BC21 H2BC26 H2BC3 H3-3A H3-3B H3-4 H3C1 H3C10 H3C11 H3C12 H3C13 H3C14 H3C15 H3C2 H3C3 H3C4 H3C6 H3C7 H3C8 H4C1 H4C11 H4C12 H4C13 H4C14 H4C15 H4C16 H4C2 H4C3 H4C4 H4C5 H4C6 H4C8 H4C9 HDAC1 HDLBP HIBADH HIPK1 HIPK3 HIRIP3 HLA-DOA HLF HMGA2 HMGB1 HNF4A HNF4G HNRNPC HNRNPF HNRNPUL1 HOOK3 HOXA13 HOXB3 HOXB8 HOXD1 HOXD10 HPGD HPRT1 HPS4 HPSE HRK HSD11B1L HSD17B10 HSP90AA1 HSPA13 HSPA1A HSPA1B HUWE1 ID4 IDE IER5 IFNB1 IFNLR1 IFT140 IGF1R IGF2 IGF2BP3 IK IL10 IL20RB IL6R ILRUN IMMT IMP3 IMPA1 IMPDH1 IMPDH2 INHBB INTS10 IP6K1 IQGAP2 IRGQ ITGA11 ITGA6 ITGB3 ITGB3BP ITPRIPL2 JAG1 JARID2 KANK2 KANSL2 KBTBD6 KBTBD8 KCNE4 KCNH1 KCNH2 KCNQ5 KCTD2 KDELR1 KDELR2 KDM2B KDM4A KDM5B KHDRBS1 KIAA0040 KIF11 KIF2A KIF2C KIF3B KIF4A KIF5B KIT KLB KLC1 KLF12 KLF4 KLHDC10 KLHL21 KLHL32 KLK10 KMT2B KMT2D KMT5A KPNA1 KPNA2 KPNA4 KPNA6 KRAS KRT74 KRT8 KRTAP13-2 KRTAP4-9 KTN1 L1CAM LARP1 LASP1 LATS2 LCOR LDHA LDLR LEF1 LHFPL2 LIMCH1 LIN54 LIPA LLPH LMNB2 LNPK LONRF2 LPP LRATD2 LRRC1 LRRC28 LRRC40 LRRFIP1 LTA LTBR MAFG MAGEA12 MAGEA2 MAGEA3 MAGEA6 MAGEL2 MAGI1 MALT1 MAML2 MAP1B MAP2K1 MAP2K2 MAP3K1 MAP3K14 MAP3K7 MAP3K9 MAP4 MAPK1 MAPK10 MAPK3 MAPK6 MAPK8 MARK2 MAST3 MAT1A MAT2A MAZ MBD2 MBD6 MCFD2 MCL1 MCM10 MCM2 MCM3 MCM4 MCM5 MCM6 MCM7 MCMBP MCRIP1 MDM2 MDM4 ME1 MEAK7 MED13 MED15 MED23 MED28 MET METAP1 MEX3A MFN2 MFSD8 MIEF1 MIGA1 MITF MKI67 MKLN1 MKNK2 MLLT1 MMP17 MMP7 MMS19 MOAP1 MOB1A MOCS2 MOG MOV10 MPDU1 MRE11 MRNIP MRPS26 MSANTD3 MSN MST1 MTA1 MTA2 MTAP MTDH MTMR2 MTMR3 MTMR9 MTOR MTPAP MYB MYC MYCBP MYCN MYL12B MYLIP MYO1C MYOF MYPN NAA20 NAA50 NACC1 NAGK NAIP NAMPT NANOG NASP NAV1 NAV2 NBPF1 NBPF10 NBPF11 NBPF12 NBPF14 NBPF15 NBPF3 NCAPG NCBP2 NCOA1 NCOA3 NCOA6 NCS1 NDRG1 NELFCD NEUROD2 NFE2L1 NFIC NFIX NFKB1 NIPBL NIT1 NLN NLRC5 NMNAT1 NNT NOD1 NOL3 NOP53 NOS1AP NOTCH1 NOTCH2 NPTN NPTXR NR4A2 NREP NRG4 NRIP1 NSUN5 NT5C2 NT5E NUCKS1 NUDT3 NUDT5 NUFIP2 NUMB NUP42 NUP62 NUP93 NUP98 NUS1 NXPH3 OGDH OGFOD1 OLIG3 OLR1 OPA1 OR7D2 P2RY1 PABPN1 PACSIN2 PAK2 PAM PAPLN PARP15 PAWR PAX9 PCBP2 PCDHA6 PCGF3 PCP4L1 PDGFRA PDGFRB PDP2 PDXK PEA15 PEBP1 PEDS1 PEDS1-UBE2V1 PEG10 PELI1 PER1 PGAP4 PHAF1 PHF19 PHIP PHLPP1 PHLPP2 PIGN PIGO PIGT PIK3CG PIP4K2C PIP4P1 PJVK PKIA PKP2 PLA2G2D PLAGL2 PLCG1 PLIN3 PLPBP PLXDC2 PLXND1 PMAIP1 PNMA2 PNMA8B PNPLA6 PNRC2 PODXL POF1B POFUT3 POGZ POLD1 POLL POLR1G POLR2A POLR2F POLR3E POLR3K POP1 POTED POU2F1 POU5F1 PPA1 PPARA PPIA PPIB PPM1A PPP1CC PPP1R10 PPP1R11 PPP1R15B PPP1R9B PPP2R5E PPP3R1 PPP6C PPP6R3 PRDM6 PRIM1 PRKD1 PRKDC PROSER1 PRPF40A PRR11 PRR12 PRR3 PRRC2B PRRG4 PSD4 PSMB5 PSMB9 PSMD3 PTCD1 PTCD3 PTGES2 PTMS PTP4A1 PTPRJ PTPRT PTX3 PUM2 PUS7 PWP2 PXK PXMP4 PYCR1 PYGB QDPR QKI QTMAN RAB10 RAB11FIP4 RAB15 RAB1A RAB3GAP2 RAB5C RAB9B RABGAP1 RAC1 RAD18 RAD51 RAE1 RALB RALY RAN RANGAP1 RAP1GAP2 RAP2A RASSF8 RBCK1 RBM12 RBM15B RBM22 RBM26 RBM3 RBM33 RBM8A RBP2 RBPJL RCAN1 RCN1 RDH11 REEP3 REST RETSAT REXO1 RGP1 RICTOR RIMOC1 RIN3 RIPK2 RNASEH2B RNF167 RNF169 RNF187 RNF40 RNMT RPIA RPL15 RPL37 RPL7L1 RPLP1 RPP25 RPS2 RPS4Y1 RPS6KA5 RPS6KL1 RPS7 RRAGA RRAGD RRAS RRBP1 RRM2 RRP1B RS1 RSPO1 RSU1 RTL8A RTN4 RWDD2A S100A2 S100P SAA1 SAR1A SATB2 SBNO1 SC5D SCAMP2 SCOC SDE2 SEC14L5 SEC61A1 SEMA3E SENP1 SERBP1 SERPINB1 SERPINE1 SERPINF2 SESN2 SETD3 SETD7 SF3B3 SFN SGCD SGPP1 SH3BGRL3 SHANK3 SHMT1 SHOC2 SIAH2 SIGLEC10 SIKE1 SIRT1 SIRT6 SIRT7 SIVA1 SIX4 SKI SKIC3 SLC11A2 SLC12A5 SLC16A1 SLC1A5 SLC25A34 SLC25A37 SLC2A14 SLC2A3 SLC2A5 SLC35F6 SLC35G1 SLC35G2 SLC41A1 SLC46A3 SLC4A2 SLC4A7 SLC67A2 SLC6A16 SLC71A1 SLC71A2 SLC7A14 SMAD4 SMARCA4 SMARCC1 SMARCC2 SNAI1 SNAP23 SNRPA1 SNRPB2 SNTB2 SNX12 SNX3 SOCS4 SOD2 SON SORT1 SOX2 SOX7 SOX9 SP1 SPAM1 SPATA2 SPI1 SPNS1 SPPL3 SPRING1 SPRY4 SPTAN1 SPTBN1 SRC SRCIN1 SRM SRRM2 SSBP2 SSX5 ST8SIA4 STAG2 STAM STAM2 STARD5 STAT1 STAT5B STIM1 STK38 STK4 STMN1 STRAP STX1A STYX SUB1 SUGT1 SULT1B1 SUPT5H SURF4 SYNCRIP SYNE2 SYNGR2 SYNPO2L SYT1 TAB2 TACR3 TADA2B TASOR TATDN2 TBC1D8 TBL3 TCEAL1 TCF7 TCOF1 TEAD1 TENT5A TES TET3 TFAM TFRC TGFBR2 TGIF2 TGM2 THAP12 THOC2 THSD7A TIAL1 TIGAR TIMELESS TJP2 TLE3 TLR2 TLR5 TM4SF19 TM9SF3 TMA16 TMBIM6 TMC5 TMED5 TMEM109 TMEM11 TMEM135 TMEM161B TMEM167A TMEM50B TMEM68 TMEM86A TMEM98 TMLHE TMOD2 TMOD3 TMSB10 TMTC3 TNF TNFAIP1 TNFRSF10A TNFRSF10B TNFRSF1A TNFRSF21 TNFRSF6B TNPO1 TNPO3 TNRC18 TNRC6A TNRC6B TOM1 TOM1L2 TOMM20 TOMM40 TP53 TP53BP2 TP73 TPCN2 TPD52 TPM1 TPM3 TPPP TPR TPST2 TRAF1 TRAF2 TRAF3 TRAIP TREM2 TRIB1 TRIM2 TRMU TRPV2 TSN TSPAN14 TSPAN2 TTLL12 TTYH3 TUBD1 TWF1 TXK TXLNG TXNIP TXNL1 TXNRD1 TYMS U2SURP UBA2 UBAP2 UBE2S UBE2V1 UBE2V2 UBE3C UBL4A UBN2 UBP1 UBQLN2 UBR4 UBXN2B UCK2 UHRF1 ULBP2 UNK UQCRFS1 URM1 USP36 USP47 USP6NL UST UTP14A UTP18 VAMP2 VASH1 VASN VAV3 VCF1 VCL VEGFA VGLL3 VIM VLDLR VMP1 VPS37B VPS37D VPS45 VXN WASF2 WASHC5 WBP11 WDR13 WDR33 WDR45B WDR77 WDR83OS WEE2 WFIKKN2 WNT1 WNT7A WNT7B WRN WWC2 WWTR1 XIAP XPO1 XRCC1 XRN1 YAE1 YBX1 YES1 YIPF2 YOD1 YWHAE YY1 YY2 ZAP70 ZBTB18 ZBTB34 ZBTB44 ZBTB46 ZC2HC1A ZC3H12C ZC3H18 ZC3H4 ZCCHC14 ZCCHC3 ZDHHC16 ZEB2 ZFR ZKSCAN8 ZMAT5 ZMYM4 ZNF106 ZNF135 ZNF207 ZNF212 ZNF23 ZNF415 ZNF426 ZNF451 ZNF471 ZNF487 ZNF507 ZNF525 ZNF551 ZNF557 ZNF573 ZNF585B ZNF598 ZNF609 ZNF614 ZNF621 ZNF623 ZNF644 ZNF667 ZNF678 ZNF695 ZNF703 ZNF787 ZNF805 ZNF83 ZSWIM7 ZWINT ZXDA ZYG11B

Column: Table_1.xlsx-Sheet1-Unnamed_3
Caption: genes while the 20 most downregulated miRNAs targeted 2,501 genes ( Figure 1I and **Supplementary Tables 1**)  Click here for additional data file
Genes (2142): AAK1 AARS2 AASDH AASDHPPT ABCB7 ABCC6 ABCD2 ABCF1 ABCG2 ABHD15 ABHD18 ABHD2 ABHD5 ABI2 ABL2 ABRACL ACADSB ACER2 ACER3 ACSF2 ACSL4 ACTA1 ACTB ACTC1 ACTG1 ACTN4 ACTR2 ACTR3B ACVR1B ACVR2A ACVRL1 ADAM12 ADAM22 ADAT1 ADCY9 ADD2 ADGRG7 ADM ADNP2 ADO ADORA3 ADRA2B AFAP1 AFF4 AFG2A AGAP1 AGBL5 AGFG1 AGO2 AGO3 AGO4 AGTR1 AHNAK2 AIDA AIRE AIRIM AJAP1 AK2 AKAP1 AKAP8L AKIRIN1 AKR1B10 AKR7A2 AKT3 ALDH1A3 ALDH3B1 ALDH9A1 ALDOA ALG1 ALG9 ALKBH1 ALYREF AMER1 AMOT AMOTL1 ANAPC13 ANAPC16 ANAPC7 ANKFY1 ANKMY1 ANKRD33B ANKRD36 ANKRD62 ANKS6 ANLN ANO8 ANXA11 ANXA5 AOPEP AP1G1 AP1S2 AP2B1 AP3B2 AP4B1 AP5S1 AP5Z1 APBB2 APIP APOBEC3A APOH APOL6 APP APPBP2 ARC AREL1 ARGFX ARHGAP12 ARHGAP18 ARHGAP29 ARHGAP32 ARHGAP39 ARHGDIA ARHGEF26 ARHGEF39 ARHGEF7 ARID5B ARIH1 ARK2N ARL6IP1 ARMC12 ARPC2 ARRB1 ARSJ ASB16 ASCC1 ASGR2 ASH1L ASTN1 ASXL2 ATAD5 ATCAY ATF7IP ATG14 ATG9A ATL3 ATM ATOX1 ATP11A ATP5MC3 ATP5PB ATP6V0E1 ATP6V1B2 ATP6V1G1 ATP6V1G3 ATXN1 ATXN7L3 ATXN7L3B AURKA AURKAIP1 AVL9 AXIN2 B3GALT5 B3GNT2 BACE2 BACH2 BAG4 BAG6 BAZ2A BBC3 BBS5 BCAN BCL11B BCL2 BCL2L11 BCL2L12 BCL2L14 BCL7B BCL9 BCL9L BCLAF3 BCOR BEND4 BEST3 BIRC5 BKGD BLOC1S6 BLTP1 BNC2 BORCS5 BPTF BRAF BRD1 BRD4 BRI3BP BRIP1 BSCL2 BSPRY BTD BTF3L4 BTG2 BTG3 BTN3A3 BTNL9 BTRC BUB3 BZW1 C10orf105 C11orf24 C15orf40 C18orf32 C19orf47 C1QBP C1RL C1orf21 C1orf226 C1orf50 C20orf144 C2orf72 C3 C8orf44-SGK3 C8orf58 C9orf40 CA8 CABP4 CACNA1A CACNA1B CACNA1C CACNA1E CACNB2 CACNG8 CACTIN CACUL1 CADM2 CADPS2 CALM2 CALM3 CALU CAMK2N1 CAMSAP1 CAMSAP2 CANX CAP2 CAPN15 CAPN7 CAPZA1 CAPZA2 CARD10 CARHSP1 CARM1 CASK CASKIN1 CBX1 CBX2 CBX4 CBX6 CCBE1 CCDC117 CCDC121 CCDC144A CCDC149 CCDC169 CCDC30 CCDC38 CCDC59 CCDC6 CCDC80 CCDC83 CCDC88C CCN6 CCNB1 CCND1 CCND2 CCND3 CCNE1 CCNE2 CCNT1 CCR2 CCR4 CCSER2 CD164 CD180 CD207 CD274 CD2AP CD46 CD55 CD96 CDADC1 CDC23 CDC25A CDC37L1 CDC42SE2 CDC50B CDC5L CDCA4 CDH4 CDH6 CDK1 CDK17 CDK4 CDK6 CDKN1A CDKN2AIP CEACAM5 CEBPB CELF1 CEMIP2 CENPH CENPQ CEP104 CEP55 CEP78 CEP89 CERCAM CFAP97D1 CHAC1 CHCHD3 CHCHD5 CHD1 CHD2 CHD5 CHEK1 CHIC1 CHML CHMP2B CHMP4B CHORDC1 CHRNB2 CHST6 CHSY1 CHTF18 CHTF8 CITED2 CKAP2L CKS2 CLCN6 CLDN1 CLEC2D CLIC4 CLIP4 CLSPN CLU CLUH CMBL CMIP CMTM4 CMTM6 CMTR2 CNBP CNEP1R1 CNKSR3 CNNM2 CNNM3 CNOT6 CNOT6L COCH COL19A1 COL1A2 COL4A5 COL5A1 COLGALT1 COPS7B COPS8 COQ10B COQ7 COX10 CPEB2 CPEB3 CPLANE1 CPNE1 CPS1 CPSF6 CPSF7 CPT1B CRAMP1 CREB1 CREBL2 CREBRF CREBZF CRIM1 CRK CRKL CRPPA CRTAP CSDE1 CSKMT CSNK1A1 CSNK1E CSNK1G2 CSNK2A1 CSRP2 CSRP3 CSTF1 CTC1 CTDNEP1 CTDSPL CTPS1 CUL2 CUL3 CWC25 CWF19L1 CX3CL1 CXCL2 CXCL5 CXXC4 CXorf38 CYB561A3 CYB5D1 CYCS CYLD CYP20A1 CYP26B1 CYP2U1 CYP4F11 CYP4V2 CYP51A1 CYTIP DBT DCAF17 DCAF7 DCLRE1C DCP2 DCTN5 DCUN1D1 DCUN1D2 DDA1 DDHD1 DDIT4 DDR2 DDTL DDX19B DDX39B DDX3X DDX52 DDX55 DDX6 DECR1 DEFB105A DEFB105B DEGS1 DEK DENND1B DENND2C DENND5B DENND6A DERL2 DESI2 DGKB DGKE DGKG DHODH DHTKD1 DHX33 DIABLO DIAPH1 DICER1 DLC1 DLGAP3 DMPK DMRT2 DMTF1 DNAAF10 DNAJA1 DNAJB5 DNAJB9 DNAJC10 DNAJC14 DNAJC28 DNTTIP2 DOCK11 DOK6 DPM2 DPY19L3 DRC2 DRG1 DSN1 DSTYK DUSP10 DUSP2 DUSP3 DUSP7 DUSP8 DYNLL2 DYRK3 E2F2 E2F3 E2F7 E2F8 EBNA1BP2 EDA2R EDARADD EDN3 EEF1A1 EEIG1 EEIG2 EFHC1 EFHD2 EFNA5 EFNB2 EFTUD2 EGLN3 EID2B EIF1AX EIF2A EIF2B1 EIF2B2 EIF3D EIF4A1 EIF4E EIF5 ELAVL1 ELAVL2 ELAVL4 ELF2 ELF3 ELF5 ELK4 ELMOD2 ELOVL5 ELP2 ELP6 EMB EMC7 EMCN EMP1 EMP2 EMX1 EN2 ENAH ENPP1 ENPP4 ENSA ENTPD1 ENTPD4 EOGT EPB41L1 EPC1 EPCIP EPG5 EPGN EPHA4 EPM2AIP1 ERGIC2 ERVMER34-1 ESCO2 ESR2 ESRRA ESYT1 ETFBKMT ETNK1 ETS1 ETS2 ETV6 EVX1 EXOC2 EXOC8 EXT1 EXTL3 F2R F2RL1 F2RL2 FAAP24 FAM131B FAM163A FAM217B FAM221B FAM229B FAM234B FAM241A FAM76A FAM89A FAM9B FANCA FASN FAXC FBLIM1 FBXL18 FBXL2 FBXL20 FBXL3 FBXO21 FBXO44 FCF1 FCN2 FEM1A FEM1B FEM1C FEN1 FFAR1 FFAR4 FGF19 FGF2 FGFR1OP2 FGFR4 FHDC1 FHL2 FICD FITM2 FKBP14 FKBP1A FLCN FLOT2 FLVCR1 FMC1-LUC7L2 FNBP1L FNDC3A FOLR1 FOXA2 FOXB1 FOXK1 FOXK2 FOXL1 FOXN2 FPR2 FRK FURIN FUT1 FUT2 FUT9 FXN FXR1 FYCO1 FYRD1 FYTTD1 FZD5 FZD6 FZD9 G6PC1 GABARAPL1 GABPA GABPB1 GABRB1 GALNT1 GALNT4 GALNT6 GAN GAPVD1 GAS7 GATA6 GATAD1 GATAD2A GBP4 GCFC2 GDE1 GDF15 GDF6 GDI1 GDNF GEM GEMIN2 GEN1 GFPT1 GFPT2 GGA3 GGT6 GID8 GINM1 GJD3 GLO1 GLP2R GLRX2 GLTP GMEB1 GMNC GMNN GNA13 GNAL GNAS GNAT1 GNB1 GNE GNG12 GNG5 GOLGA8A GOLGA8B GOLIM4 GOSR1 GP2 GPAM GPATCH11 GPATCH8 GPBP1 GPHA2 GPI GPM6B GPR107 GPR137C GPR141 GPR156 GPR157 GPR176 GPR180 GPR27 GPR45 GPR75 GPRC5A GPRIN3 GPSM2 GRAMD2B GRB10 GRB2 GRID1 GRK5 GRK7 GRPEL2 GSG1 GSK3B GSPT1 GSR GSS GSTO2 GTF2A1 GTF2B GTF2H5 GTF2I GTPBP10 GTPBP8 GXYLT2 H2AC18 H2AC19 H2AX H2BC11 H2BC21 H2BC5 H3-3B H3-5 H3C10 H3C15 H3C2 H3C6 H4C3 H4C7 HACD4 HAPSTR1 HAS2 HAUS2 HAUS3 HAUS5 HAUS8 HCAR1 HCFC2 HDAC5 HDGF HERPUD2 HES1 HES2 HES7 HEY1 HEYL HFE HGS HHIP HIF1A HIF1AN HIGD1A HIGD2A HILPDA HINFP HIVEP1 HLA-B HLA-DRA HLF HM13 HMGA1 HMGCS1 HMGN1 HNRNPA0 HNRNPA1 HNRNPA1L2 HNRNPA2B1 HNRNPDL HNRNPF HNRNPU HOOK3 HOXA10 HOXA11 HOXA13 HOXA3 HOXB2 HOXB5 HOXC8 HPCAL1 HPS3 HRH4 HSD17B12 HSDL1 HSDL2 HSPA13 HSPA14 HSPA1B HSPA4L HSPA5 HSPA8 HSPD1 HSPE1-MOB4 HTR7 HUNK HUWE1 HYCC2 ICA1L ICAM1 ID2 IDE IER2 IFFO2 IFIT3 IFITM3 IFNAR1 IFNE IFT38 IGDCC4 IGF1R IGFBP1 IGFBP5 IGSF3 IHH IKBKB IKZF2 IL23R IL6R IMPDH2 IMPG1 INAVA ING3 INHBA INO80D INTS14 IP6K1 IPPK IQSEC1 IRF1 IRF2BP2 IRF2BPL IRF8 IRGQ ISG20L2 ISY1-RAB43 ITGA1 ITGA2 ITGA3 ITGAL ITPA ITPKB ITPRIPL1 ITPRIPL2 IVD IVNS1ABP IYD JAG1 JAG2 JARID2 JPT2 KANK1 KCNB1 KCNC4 KCNH5 KCNJ13 KCNK6 KCNMB1 KCNN1 KCNN3 KCNN4 KCTD5 KDM5C KDM6A KDM6B KHSRP KIAA0408 KIAA0930 KIAA1549L KIAA1958 KIF1C KIF23 KIF3B KIF5B KITLG KLB KLF10 KLF13 KLF6 KLF7 KLF8 KLHDC10 KLHDC3 KLHDC8A KLHL11 KLHL15 KLHL23 KLHL27 KLHL40 KLHL7 KLHL8 KLHL9 KLRC4 KLRD1 KMT2A KMT2D KPNA1 KPNA3 KPNA5 KREMEN1 KRT33B KXD1 L2HGDH LACTB LAIR1 LAMC1 LAMP2 LAMTOR1 LAMTOR3 LANCL1 LAPTM4A LARP1 LARS1 LATS2 LBR LCLAT1 LCOR LDHA LDHD LDLR LEFTY1 LEMD2 LEPROT LETMD1 LGALS3BP LGALS8 LGSN LIAS LIMD1 LIN28B LIN54 LIN7C LIN9 LIPC LIPG LITAF LLPH LMBR1L LMNB1 LMNB2 LONP2 LONRF3 LPP LRIF1 LRIG2 LRP6 LRPAP1 LRPPRC LRRC20 LRRC27 LRRC40 LRRC58 LRRC63 LRRD1 LRRFIP2 LTAP1 LTBP4 LUC7L2 LUC7L3 LURAP1L LUZP1 LYSMD3 MACC1 MACF1 MAFK MAGEL2 MAML3 MAN2A1 MAN2A2 MANBAL MANEAL MAOB MAP2K1 MAP2K3 MAP3K12 MAP3K4 MAP3K7 MAP3K9 MAP4K2 MAPK14 MAPK8IP3 MAPRE2 MARVELD1 MARVELD2 MAT2A MATCAP2 MAU2 MBD4 MBLAC2 MBNL2 MBTPS2 MCAM MCCC2 MCFD2 MCOLN2 MCOLN3 MCTS1 MDH2 MDM2 MEAF6 MED16 MED28 MED8 MELK MESD MET METTL16 MFAP2 MFAP5 MFSD11 MFSD2A MFSD6 MGAT4C MICA MICALL1 MIDN MIER1 MINK1 MKNK2 MKX MLLT1 MLLT3 MMAB MMGT1 MNT MOAP1 MOB4 MOGS MON1B MOSMO MPEG1 MPRIP MRM3 MRNIP MRPL51 MRPS10 MRPS27 MRPS30 MRTFB MSANTD4 MSI2 MSL1 MSL2 MT-CO1 MTA3 MTCL3 MTDH MTFR1L MTHFD1 MTHFD2 MTHFR MTMR3 MTOR MTRF1L MTRFR MUC4 MVK MYADM MYBL1 MYBPC1 MYC MYCL MYCN MYH2 MYLIP MYLK3 MYO18A MYO1B MYO1C MYO5A MYOZ3 MYRF N4BP1 NAA25 NAA30 NAA50 NABP1 NACC1 NANOS1 NAP1L1 NAPEPLD NAPG NARS1 NASP NAXD NBPF11 NCALD NCBP2 NCBP3 NCKAP1 NCOA3 NCR3LG1 NDRG1 NDST1 NDUFA2 NDUFV3 NECAB3 NEGR1 NEK8 NETO1 NFIB NFIC NICN1 NKAP NKAPD1 NKD1 NLK NLN NLRP12 NME2 NME6 NMNAT2 NNT NOA1 NOB1 NODAL NOL10 NOLC1 NOM1 NOTCH1 NOTCH2 NPFFR1 NPHP1 NPHP3 NPHS1 NPM1 NPTN NQO2 NR2C2 NR5A2 NR6A1 NRIP1 NSL1 NSMCE2 NT5C2 NT5DC3 NTRK3 NUBPL NUCKS1 NUDT3 NUDT7 NUFIP2 NUP155 NUP210 NUP50 NUP62 NUS1 NWD1 NXPE1 NXPE2 OCIAD2 OCLN OCRL ODF2L OGT OLAH OLR1 ONECUT1 OPA3 OR1L3 OR2A4 ORAI2 ORC4 OSBP2 OSBPL10 OSBPL1A OSBPL3 OSCAR OSTF1 OSTM1 OTOG OTUD1 OTUD4 OXR1 P2RX3 P2RX7 P2RY1 P3H2 PABIR2 PABPC1 PABPN1 PAFAH1B2 PAG1 PAGR1 PAICS PAIP1 PAIP2B PAK2 PALM2AKAP2 PANK2 PAOX PAPLN PAQR5 PARD6B PARP15 PARP2 PARVB PAX1 PAX2 PAX5 PBOV1 PBX3 PCBD2 PCMT1 PCMTD1 PCYOX1 PDCD1 PDE12 PDE3A PDE4C PDE4D PDE4DIP PDE5A PDE6A PDE7A PDF PDHX PDIA6 PDIK1L PDLIM3 PDP2 PDXP PEDS1 PEDS1-UBE2V1 PER1 PEX26 PGAM4 PGAP3 PGM2L1 PGPEP1 PGRMC2 PHACTR2 PHC3 PHF12 PHF13 PHF19 PHF6 PHF8 PHKA1 PHLDA3 PHLPP2 PHYHIP PI4K2B PICALM PIGG PIGO PIGP PIK3C2A PIK3CG PIK3R1 PIM1 PIP4P1 PIP4P2 PISD PKM PKNOX1 PLA2G4E PLAG1 PLAGL2 PLD5 PLEKHA1 PLEKHA2 PLEKHA3 PLEKHA6 PLEKHA8 PLEKHB2 PLEKHG2 PLEKHG5 PLPBP PLPP3 PLRG1 PLSCR1 PLXDC1 PLXNA1 PMAIP1 PMEPA1 PNISR PNMA2 PNPLA2 PNPLA6 PNPO PNRC1 PNRC2 POC1B-GALNT4 PODXL POFUT1 POFUT3 POFUT4 POGLUT3 POLDIP3 POLE3 POLH POLL POLM POLQ POLR1B POLR1F POLR2D POLR2E POLR2F POLR3A POLR3F POLR3K POM121 POM121C POT1 POTED POTEG POTEM POU2F1 POU2F2 POU3F2 PPAN PPARGC1A PPIA PPIG PPIL1 PPIP5K2 PPM1A PPM1H PPM1K PPP1CC PPP1R11 PPP1R15B PPP1R3B PPP1R9A PPP1R9B PPP2CA PPP2R5C PPP2R5E PPP6R1 PPP6R3 PPTC7 PRDM2 PRDM4 PRDX3 PRDX5 PRICKLE2 PRIM1 PRKAA1 PRKAR2A PRKCD PRKCH PRKD3 PRKX PRMT1 PROM1 PRORP PRR11 PRR13 PRR14L PRR3 PRRC2A PRRC2C PRRT2 PRSS21 PRSS8 PSAT1 PSMC1 PSMD10 PSMD3 PSMD7 PSME3 PSMG1 PTEN PTGDR2 PTGES PTGFR PTGIS PTOV1 PTPA PTPN14 PTPRD PTPRF PVR PYGB PYGO1 QKI QPCTL QRFPR QSOX1 RAB11FIP1 RAB11FIP4 RAB15 RAB23 RAB30 RAB32 RAB3B RAB3C RAB3IP RAB40C RAB41 RAB43 RABGAP1L RAC1 RACGAP1 RAD23B RAD51 RAD51B RAF1 RALGAPB RAMAC RANBP1 RANBP2 RANGAP1 RAP2B RAPH1 RARB RASD2 RASEF RASSF2 RASSF6 RASSF8 RASSF9 RBBP4 RBBP5 RBBP6 RBL1 RBM12B RBM23 RBM27 RBM33 RBM43 RBM48 RBM4B RBM7 RBMXL1 RBMY1A1 RBMY1B RBMY1D RBMY1E RBMY1F RBMY1J RBPJ RC3H1 RCAN1 RCAN3 RECK REEP4 REL RER1 RESF1 REST RFK RFWD3 RFX7 RGMB RGS17 RGS5 RHBDD1 RHOA RIF1 RIMBP2 RIMOC1 RIMS3 RMND5A RNF11 RNF141 RNF149 RNF168 RNF19B RNF217 RNF41 RNF44 RNF6 RNPS1 ROBO1 ROPN1B ROR1 RORA RPL14 RPL18A RPL23A RPL24 RPL27A RPL34 RPL37 RPL41 RPL7L1 RPP14 RPP25 RPRD1B RPRD2 RPS10 RPS16 RPS6 RPS6KB1 RPS9 RPSA2 RRAD RREB1 RRP8 RS1 RSBN1 RSBN1L RSF1 RSL1D1 RTL10 RTN2 RTN4 RUBCN RUNDC1 RUNX1 RUNX1T1 RUNX2 RUNX3 RUSF1 S100A7A S1PR3 SALL1 SAMD12 SAMD8 SAR1A SART3 SBNO1 SC5D SCAMP2 SCAMP4 SCARA3 SCD SCIMP SCIN SCML2 SCML4 SCO1 SDE2 SDF4 SDHAF1 SDK1 SDK2 SEC24A SEC24D SEC61A1 SELE SELENON SENP3 SEPSECS SERAC1 SERBP1 SERPINH1 SESN3 SESTD1 SET SETD1B SETD5 SETX SEZ6L SF3B3 SFT2D2 SFTPB SFXN5 SGK1 SGK3 SGMS1 SGPL1 SGPP2 SGTB SH2B3 SH3BP4 SH3D19 SH3GLB1 SH3TC2 SHE SHISA9 SHOC2 SHROOM3 SIAH2 SIDT2 SIGLEC8 SIK1 SIK3 SIM2 SIX1 SIX4 SKI SKIC3 SLC10A3 SLC12A7 SLC15A2 SLC16A1 SLC16A9 SLC1A2 SLC1A5 SLC23A1 SLC24A2 SLC25A11 SLC25A12 SLC25A13 SLC25A15 SLC25A22 SLC25A25 SLC25A27 SLC25A34 SLC25A36 SLC27A4 SLC28A1 SLC29A1 SLC2A14 SLC2A3 SLC30A6 SLC35E2B SLC35E3 SLC35F5 SLC35F6 SLC38A1 SLC38A5 SLC38A9 SLC39A14 SLC39A6 SLC39A9 SLC43A3 SLC44A4 SLC46A3 SLC4A1 SLC5A8 SLC66A1 SLC6A8 SLC71A2 SLC7A11 SLC7A2 SLC8A1 SLCO3A1 SLCO4C1 SLIT1 SLIT3 SMAD3 SMAD7 SMARCC1 SMARCE1 SMC1A SMC5 SMDT1 SMG1 SMIM13 SMIM14 SMTN SMU1 SMURF1 SMURF2 SMYD1 SMYD4 SMYD5 SNAI1 SNCG SNRPB2 SNRPD1 SNRPD3 SNTB2 SNX16 SNX2 SNX5 SOCS5 SOCS7 SOD2 SORD SOWAHC SOX17 SOX3 SOX4 SP1 SP4 SPAG11A SPARC SPAST SPATA18 SPDYE1 SPI1 SPIN4 SPINT3 SPIRE2 SPOP SPPL3 SPRED1 SPRED3 SPTLC2 SPTSSA SQSTM1 SRCAP SREK1 SRP14 SRP72 SRP9 SRPRA SRPRB SRRM4 SRSF1 SRSF11 SRSF2 SS18L1 SSPN SSR2 SSRP1 SSTR2 SSU72 ST6GALNAC1 ST6GALNAC3 ST8SIA3 STAC2 STARD13 STARD5 STARD7 STAT1 STC2 STEAP4 STK11 STK25 STK38 STK4 STMP1 STOML1 STON2 STOX2 STRADB STRBP STX7 STXBP2 SUB1 SUFU SUGT1 SULF2 SULT1B1 SUMO1 SUZ12 SVIP SVOP SWSAP1 SYDE2 SYK SYNCRIP SYNGR2 SYNRG SYP SYPL1 SZRD1 TAB1 TAB2 TACR3 TAF13 TAF1D TAGLN2 TAL1 TALDO1 TAOK1 TAPBP TARBP2 TBC1D15 TBC1D22A TBPL1 TBX18 TCAF1 TCEA1 TCEAL1 TCEANC TCERG1 TCF7L2 TCIM TECPR1 TENM4 TENT4B TENT5B TENT5C TERF2 TERT TESMIN TFAP2A TFDP1 TGFBR2 TGFBR3 TGIF1 THBS1 THRAP3 THSD7A THY1 TIGAR TIMELESS TIMM10 TIMM17A TIMM17B TIMM29 TIMM50 TIMM8A TIMM8B TIPARP TIPE1 TIRAP TLK1 TLL1 TLR6 TM4SF1 TM4SF5 TM7SF3 TM9SF3 TMC7 TMCO1 TMED10 TMED5 TMEM100 TMEM132B TMEM138 TMEM154 TMEM161B TMEM18 TMEM184A TMEM184B TMEM192 TMEM220 TMEM231 TMEM245 TMEM47 TMEM50A TMEM59 TMEM64 TMEM92 TMOD2 TMOD3 TMPO TMX2 TNFRSF10B TNFRSF11A TNFSF10 TNFSF9 TNKS2 TNPO1 TNPO2 TNRC6A TNRC6B TNRC6C TNS1 TOB2 TOMM20 TOMM22 TOMM40 TOMM70 TOR1B TOX4 TP53 TPD52 TPM1 TPM2 TPM3 TPM4 TPPP TPR TRABD2A TRAF4 TRAF6 TRAK1 TRAM1 TRAPPC1 TRAPPC2 TRAPPC2B TRAT1 TRIAP1 TRIB1 TRIM2 TRIM25 TRIM35 TRIM4 TRIM65 TRIM68 TRIM71 TRIM72 TRIOBP TRIP10 TRIP11 TRIP13 TRMT10C TRMT112 TRMT9B TRPC3 TRPM6 TRPV2 TSC22D2 TSKU TSPAN3 TSPYL1 TSR1 TTC31 TTC33 TTC4 TTC8 TTLL12 TTLL5 TTPAL TTYH3 TUBA1B TUBB2A TUBG1 TUSC2 TVP23B TVP23C TWIST1 TXK TXLNA TXLNG TXN TXNIP TXNL1 UBA5 UBB UBE2G1 UBE2H UBE2J1 UBE2Q1 UBE2V1 UBE2Z UBE3C UBN2 UBQLN1 UBQLN4 UBR3 UBR4 UBR7 UCHL3 UCK2 UEVLD UFSP2 UGCG UGT2B4 UGT8 UHMK1 UNC5C UQCC3 UQCRB USP1 USP15 USP22 USP25 USP42 USP48 USP5 USP53 USP6NL UTP14C UTP18 VAMP3 VAMP4 VAV2 VEGFA VGLL2 VHL VIM VMA22 VMAC VOPP1 VPS26B VPS33A VPS37A VPS4A VSIG2 VSIR VTA1 VTI1A VWCE WAC WARS2 WASF2 WASL WDR1 WDR12 WDR13 WDR17 WDR31 WDR33 WDR35 WDR5B WDR91 WEE1 WFDC6 WIPI2 WNK2 WNK3 WNT2B WNT7A WNT7B WRN WSB1 WSCD2 WWC3 WWTR1 XIAP XKR7 XPO6 XPOT XRCC3 XRN1 YAP1 YARS1 YBX1 YEATS2 YIPF4 YIPF6 YPEL1 YRDC YTHDC1 YTHDF1 YTHDF3 YWHAB YWHAE YWHAG YWHAH YWHAQ YWHAZ ZBED1 ZBED3 ZBTB10 ZBTB16 ZBTB18 ZBTB20 ZBTB21 ZBTB22 ZBTB34 ZBTB35 ZBTB39 ZBTB43 ZBTB44 ZBTB7A ZBTB8B ZC2HC1C ZC3H4 ZC3H7B ZCCHC14 ZCCHC24 ZCCHC3 ZCCHC8 ZCCHC9 ZDHHC16 ZDHHC24 ZDHHC9 ZER1 ZFAND1 ZFHX3 ZFHX4 ZFP14 ZFP28 ZFP30 ZFP36 ZFP62 ZFP64 ZFP69B ZFP82 ZFP91 ZHX3 ZIC5 ZKSCAN1 ZKSCAN4 ZMAT2 ZMAT3 ZNF101 ZNF106 ZNF117 ZNF12 ZNF207 ZNF217 ZNF223 ZNF24 ZNF256 ZNF260 ZNF264 ZNF267 ZNF273 ZNF274 ZNF275 ZNF277 ZNF284 ZNF317 ZNF318 ZNF319 ZNF329 ZNF333 ZNF34 ZNF362 ZNF367 ZNF37A ZNF384 ZNF391 ZNF417 ZNF426 ZNF43 ZNF430 ZNF431 ZNF439 ZNF449 ZNF460 ZNF485 ZNF502 ZNF507 ZNF512B ZNF516 ZNF517 ZNF519 ZNF543 ZNF551 ZNF554 ZNF556 ZNF566 ZNF573 ZNF576 ZNF581 ZNF584 ZNF585B ZNF608 ZNF609 ZNF614 ZNF620 ZNF621 ZNF622 ZNF639 ZNF641 ZNF646 ZNF662 ZNF665 ZNF669 ZNF677 ZNF678 ZNF689 ZNF691 ZNF699 ZNF703 ZNF704 ZNF707 ZNF708 ZNF711 ZNF724 ZNF736 ZNF737 ZNF740 ZNF747 ZNF786 ZNF790 ZNF791 ZNF793 ZNF813 ZNF84 ZNF850 ZNF865 ZNF878 ZNF99 ZNHIT6 ZNRF1 ZNRF2 ZNRF3 ZPBP ZRANB1 ZSCAN16 ZSCAN2 ZSCAN22 ZSWIM1 ZSWIM6 ZXDA ZXDB
